Paper: PMC4340091
Source: Rummagene, which extracts columns of genes from supplementary tables. Genes are given as human symbols even where the study used another organism, and not in the table's order.

Column: v1.xml-Table_3-Target
Genes (7): CD27, CD276, CD40, CD80, CTLA4, TNFRSF4, TNFRSF9
